Paper: PMC5446117
Source: Rummagene, which extracts columns of genes from supplementary tables. Genes are given as human symbols even where the study used another organism, and not in the table's order.

Column: pone.0178096.s001.xlsx-CT0_-_AT0-symbol
Caption: versus T0 and T2 versus T0 (complete listing of dysregulated genes is detailed in **S1 File**)  Complete list of dysregulated genes.This excel workbook details the complete list of dysregulated genes in both asthmatics and controls.(XLSX)  Click here for additional data file
Genes (48): ABCB11 ALOX5 ANO1 APOD BPIFB1 BTG2 CAV1 CAVIN2 CD200R1 CFAP70 CPA3 CYP2A7 DNAI4 DRC8 ECT2L EFHC2 EGR1 FOS FOSB GATA2 GATM GCNT3 GPRC5A IFIT1 IGSF10 IL1R1 JUNB KRT23 LAMP3 LRRC17 NR4A1 NSUN7 NTRK2 PLCH1 POSTN SACK1D SAMHD1 SFRP1 SLC22A4 SLC9A3 SOCS3 TBC1D8 TDRD1 THBD TPSAB1 TPSB2 UPK1B ZFP36

Column: pone.0178096.s001.xlsx-CT0_-_CT1-symbol
Genes (59): ADM ATOH8 BPIFA1 BPIFB1 CCL3L1 CCL3L3 CD300E CDC20B CEACAM3 CEACAM5 COL1A2 COL5A1 CORO1A CXCL1 DMBT1 EDN2 EGR2 EGR3 FCGBP FMO2 FOS FUT6 GADD45B GBP2 IFIT2 IFITM2 IL18RAP IL1B JUN JUNB LUM MFSD2A MMACHC MMP13 MMP2 MSLN MUC13 NTS PLAUR PTPRC RGS4 SAMSN1 SCGB3A1 SLA SOCS3 TFF1 TGM2 TMEM140 TUBB2B USP17L24 USP17L25 USP17L26 USP17L27 USP17L28 USP17L29 USP17L30 USP17L5 VMO1 ZFP36

Column: pone.0178096.s001.xlsx-AT0_-_AT1-symbol
Genes (1167): A2M ABCB11 ABCC5 ABCC6 ABCD2 ABI3 ACSBG1 ADA2 ADAM19 ADAM8 ADGB ADGRE1 ADGRE2 ADGRE3 ADGRG3 ADGRL2 ADIRF ADM ADORA2A ADRA2C ADTRP AFAP1L2 AGBL2 AGBL4 AGPAT4 AGPAT5 AGR3 AHSA1 AIF1 AK7 AK8 AK9 AKAP14 AKAP6 AKIRIN1 AKNA AKR1C2 ALDH1A2 ALDH3A1 ALDH7A1 ALOX15B ALOX5AP ALS2CL AMN1 ANKFN1 ANKRD37 ANKRD42 ANKRD45 ANKRD66 ANKUB1 ANO9 ANTXR2 ANXA8 ANXA8L1 AOAH AP2B1 APBB1 APH1B APOBEC3A_B APOBEC4 APOBR APOD APOL1 APOL4 AQP9 ARHGAP15 ARHGAP18 ARHGAP23 ARHGAP25 ARHGAP30 ARHGAP39 ARHGAP4 ARL3 ARL4D ARL6 ARMC2 ARMC3 ASGR2 ATP12A ATP13A5 ATP6V0A4 B3GNT5 BAIAP3 BASP1 BATF BBOF1 BBS12 BBS4 BBS9 BCAM BCL2A1 BEST1 BMP7 BMP8A BNIP3 BPIFA1 BSCL2 BTG4 BTNL3 BTNL8 C10orf95 C11orf16 C11orf97 C12orf75 C1orf87 C20orf96 C22orf15 C2CD2L C2orf81 C3AR1 C5AR1 C6orf118 C7orf57 C9orf72 CA12 CABCOCO1 CACNG4 CACNG6 CALM2 CALML3 CALML4 CAPS CAPSL CARD11 CASS4 CATIP CC2D2A CCDC13 CCDC146 CCDC148 CCDC160 CCDC17 CCDC170 CCDC180 CCDC181 CCDC191 CCDC33 CCDC39 CCDC60 CCDC74A CCDC74B CCDC78 CCDC81 CCDC89 CCL15 CCL2 CCL20 CCL3 CCL3L1 CCL3L3 CCL4 CCL4L1 CCL4L2 CCN1 CCN2 CCP110 CCR1 CCR3 CCR5 CCR7 CCRL2 CD14 CD163 CD164L2 CD177 CD180 CD19 CD24 CD300A CD300E CD300LB CD37 CD38 CD4 CD48 CD52 CD53 CD69 CD7 CD74 CD83 CD86 CD93 CDC14A CDC42EP3 CDHR3 CDHR4 CDKL1 CDKL2 CDKN1A CDS1 CELSR2 CEP112 CEP126 CEP162 CEP170 CEP19 CEP97 CERKL CES1 CES4A CETN2 CFAP100 CFAP107 CFAP119 CFAP126 CFAP144 CFAP157 CFAP161 CFAP184 CFAP206 CFAP210 CFAP221 CFAP251 CFAP263 CFAP276 CFAP298 CFAP299 CFAP300 CFAP36 CFAP43 CFAP44 CFAP45 CFAP46 CFAP47 CFAP52 CFAP53 CFAP57 CFAP58 CFAP61 CFAP65 CFAP69 CFAP70 CFAP73 CFAP74 CFAP77 CFAP90 CFAP91 CFAP92 CFAP95 CFAP96 CFAP99 CFP CHST11 CHST15 CHST7 CIBAR2 CIITA CIMAP1B CIMAP3 CIMIP1 CIMIP2B CKB CLCA1 CLCA2 CLCA4 CLDN3 CLEC5A CLIC5 CLMN CLXN CMPK2 CMTM2 CNGA4 CNTRL COL4A5 COL7A1 CORO1A CORO7 COTL1 COXFA4L3 CPVL CR1L CRACD CRACDL CREB5 CREM CRIP1 CRISPLD1 CRLF1 CSF1R CSF2RA CSF2RB CSF3R CSMD1 CSPP1 CSRP2 CTLA4 CTSL CTSS CTTNBP2 CTXN1 CWH43 CXCL1 CXCL10 CXCL11 CXCL13 CXCL2 CXCL3 CXCL6 CXCL8 CXCL9 CXCR4 CYB561A3 CYB5D1 CYBB CYP24A1 CYP26A1 CYP27A1 CYP2A7 CYRIA CYSTM1 CYTH4 CYTIP D2HGDH DAPL1 DAPP1 DAW1 DBN1 DCDC1 DCDC2 DCDC2B DDX60 DDX60L DEFA1 DEFA1B DEFB4A DEFB4B DENND5A DGAT2 DIAPH2 DIXDC1 DLEC1 DLG5 DNAAF1 DNAAF11 DNAAF19 DNAAF3 DNAAF4 DNAAF6 DNAAF8 DNAH1 DNAH10 DNAH11 DNAH12 DNAH2 DNAH3 DNAH5 DNAH6 DNAH7 DNAH9 DNAI1 DNAI2 DNAI3 DNAI4 DNAI7 DNAJA4 DNAJB13 DNAJC6 DNAL1 DNAL4 DNALI1 DNER DOCK8 DOK3 DPCD DPEP2 DRC1 DRC10 DRC11 DRC2 DRC3 DRC5 DRC7 DRC8 DRC9 DSC3 DSCAML1 DST DTHD1 DTX3 DUSP2 DUSP9 DYDC2 DYNC2H1 DYNC2I1 DYNC2I2 DYNC2LI1 DYNLRB2 DYNLT2B DYNLT4 DYNLT5 DZIP1L DZIP3 ECRG4 ECT2L EDN2 EFCAB10 EFCAB12 EFCAB6 EFCAB7 EFHB EFHC1 EFHC2 EGFR EGLN3 EGR2 EGR3 EHD1 EMILIN2 EML1 ENG ENKD1 ENKUR ENO4 ENPP3 ENPP5 ENTPD3 EPHB3 EPPIN EPSTI1 ERBB4 ERI1 ERICH2 ERICH3 ERVMER34-1 ESRRG ETV4 EVI2A EVI2B FABP5 FABP6 FAM107A FAM156A FAM156B FAM216B FAM227A FAM47E FAM81A FAM81B FANK1 FAT2 FBXL13 FBXL2 FBXO15 FBXO36 FCER1G FCGR1A FCGR2A FCGR2B FCGR2C FCGR3A FCGR3B FCN1 FFAR2 FFAR3 FGFR1 FGFR3 FGL2 FGR FHAD1 FHL1 FILIP1 FLACC1 FLRT1 FLT1 FMNL1 FNDC11 FOXJ1 FPR1 FPR2 FPR3 FRMD3 FRMPD2 FRY FSD1L FSTL1 FTH1 FUT7 FUZ FYB1 FYN G0S2 GAB2 GABBR1 GADD45B GALC GAS2L2 GAS6 GAS7 GBP1 GBP2 GBP3 GBP4 GBP5 GBP6 GCA GDA GET1 GIMAP1-GIMAP5 GIMAP4 GIMAP5 GIPC2 GJB7 GK GK3 GLB1L GLIPR2 GLIS3 GLT1D1 GMFG GNA14 GNB4 GNG2 GNLY GOLGA8A GOLGA8B GPC1 GPC4 GPR132 GPR153 GPR162 GPR183 GPR65 GPSM3 GRAMD2A GRIN3B GRM5 GRM7 GSTA4 GZMB HACD4 HAGHL HAVCR2 HBEGF HCAR2 HCAR3 HCK HCN4 HERC5 HEY1 HHLA2 HLA-DMA HLA-DMB HLA-DOA HLA-DPA1 HLA-DPB1 HLA-DQA1 HLA-DQA2 HLA-DRA HLA-DRB1 HLA-DRB5 HOATZ HRH2 HRNR HS3ST4 HSD11B2 HSD17B11 HSD17B13 HSPBP1 HSPH1 HYDIN ICAM1 ICAM2 ICAM3 IDO1 IDS IFI30 IFI44L IFI6 IFIT1 IFIT2 IFIT3 IFIT5 IFITM1 IFITM2 IFITM3 IFT140 IFT172 IFT22 IFT25 IFT38 IFT46 IFT54 IFT56 IFT57 IFT70A IFT81 IFT88 IFTAP IGFBP2 IGFBP5 IGFBP7 IGLON5 IGSF6 IK IL10RA IL1A IL1B IL1R2 IL1RN IL21R IL2RG IL32 IL4I1 IL5RA IL6 IL7R INHBB INKA1 INSIG1 IQCE IQCH IQUB IRAG1 IRAG2 ISG15 ITGA4 ITGA5 ITGA6 ITGAD ITGAL ITGAX ITGB2 JAML JCHAIN JHY JMJD7-PLA2G4B KCNC4 KCNE1 KCNH1 KCNH3 KCNH6 KCNRG KCTD12 KDM5D KDM6B KIAA0040 KIF19 KIF27 KIF3A KIF6 KIF9 KIT KITLG KLF6 KLF9 KLHL13 KLHL6 KLRC1 KNDC1 KRT10 KRT15 KRT17 KRT5 LAG3 LAMA2 LAMA5 LAMB1 LAMB2 LAMP3 LAP3 LAPTM5 LARP6 LCA5 LCA5L LCP1 LCP2 LDLRAD1 LDLRAD4 LEKR1 LGALS7 LGALS7B LGR6 LIAT1 LILRA3 LILRA4 LILRA5 LILRA6 LILRB1 LILRB2 LILRB3 LILRB4 LIN7A LIPN LMO4 LMTK1 LOC728392 LPCAT1 LPGAT1 LPIN3 LRP1 LRP11 LRP2BP LRRC10B LRRC18 LRRC23 LRRC34 LRRC43 LRRC46 LRRC49 LRRC56 LRRC61 LRRC71 LRRC73 LRRC8C LRRIQ1 LRRK2 LRWD1 LST1 LTBP4 LY9 LYSMD2 LZTFL1 M1AP MAK MAP1A MAP1B MAP3K19 MAP6 MAP9 MAPK15 MAPK8IP1 MAPRE3 MARCKS MARCKSL1 MATCAP2 MATN2 MBOAT7 MCAM MCC MCEMP1 MCOLN2 MDH1B MEFV MFNG MICALL2 MLF1 MMP25 MMP28 MMP9 MNDA MNS1 MOB3A MOK MORN1 MORN2 MORN3 MORN5 MPEG1 MPP1 MPPED2 MPZL3 MROH7 MROH9 MS4A7 MS4A8 MUC15 MX2 MXD1 MYCBP MYCT1 MYEF2 MYLK MYO1F MYO1G NAMPT NAT14 NCALD NCF2 NCF4 NDUFV1 NECTIN1 NEK1 NEK10 NEK11 NEK5 NELL2 NFAM1 NFKB2 NFKBIA NGFR NHLRC4 NLRC4 NLRP2 NLRP3 NME5 NME9 NOTCH3 NPHP1 NR4A3 NSUN7 NT5C3A NUDC NWD1 OASL ODAD1 ODAD2 ODAD4 ODF2L OLR1 ORAI2 OSCP1 OSM OTX2 OXTR P2RY1 P2RY13 P4HTM PACRG PALMD PAQR8 PARP14 PASK PAX6 PCNX4 PCP4L1 PCYT1B PDE4B PDE7B PDGFB PECAM1 PELI1 PER1 PER2 PFKFB3 PHACTR1 PHLDB2 PHOSPHO1 PHTF1 PIERCE1 PIH1D2 PIK3AP1 PIK3CG PIK3R5 PIM2 PITPNM3 PKIG PKN1 PKP1 PLA2G4B PLA2G4F PLA2G7 PLAU PLAUR PLCB2 PLCH1 PLCH2 PLEK PLEKHB1 PLEKHH3 PLEKHO1 PLEKHO2 PLK3 PLPPR3 PLSCR1 PLXNB3 PLXNC1 PLXND1 PNPLA7 POMGNT1 PPARGC1B PPIF PPIL6 PPOX PPP1R13L PPP1R14C PPP1R15A PPP1R16B PPP1R18 PPP1R36 PPP1R3B PPP1R42 PRDM8 PREX1 PRF1 PRKCB PRODH PROK2 PROM1 PROS1 PROSER3 PRR29 PRR7 PRRT3 PRSS54 PRUNE2 PRXL2C PSENEN PSTPIP1 PTCH2 PTGER2 PTGS2 PTPN22 PTPRC PTPRN2 PTX3 PYGB PZP RAB26 RAB36 RAB6B RAB8B RABL2A RABL2B RAC2 RALB RARRES1 RASA3 RASGEF1B RASGRP3 RASSF2 RBM11 RBM24 RCAN2 RETREG1 RFX2 RFX3 RGS1 RGS18 RGS2 RGS22 RHOBTB1 RHOH RIBC1 RIGI RIIAD1 RIPK2 RIPOR2 RNFT2 ROPN1L RP1 RPGR RPGRIP1L RPL37 RRAD RSAD2 RSPH1 RSPH10B RSPH10B2 RSPH4A RSPH9 RSPO1 RTL5 RUBCNL RUVBL1 RYR1 SAA2 SAA2-SAA4 SAA4 SAMD15 SAMD9L SAMHD1 SANBR SASH3 SAXO2 SCARF1 SCARF2 SCGB2A1 SCRN1 SDCBP SDS SEC14L3 SELL SELPLG SEMA3F SEMA5A SEMA7A SERPINA1 SERPINB2 SERPINB5 SERPINB9 SERPINF1 SERTAD4 SFMBT2 SFXN3 SH2B2 SH2B3 SH3PXD2A SHANK2 SIGLEC1 SIGLEC14 SIGLEC5 SIGLEC7 SIGLEC9 SIRPB1 SLA SLC11A1 SLC13A3 SLC15A3 SLC16A10 SLC1A5 SLC22A4 SLC23A1 SLC2A14 SLC2A3 SLC31A2 SLC6A15 SLC7A2 SLC7A5 SLC7A7 SLC8A1 SLFN13 SLIT1 SMYD2 SNAI1 SNTN SNX10 SNX31 SOCS2 SOCS3 SOD2 SORBS2 SOX7 SP110 SPA17 SPACA9 SPAG1 SPAG16 SPAG17 SPAG6 SPAG8 SPATA17 SPATA18 SPATA4 SPATA6 SPATS1 SPDYE8 SPEF1 SPEF2 SPI1 SPMIP6 SPP1 SPRR2A SQLE SRD5A1 SRD5A2 SRGN SSB SSBP4 SSUH2 STAT1 STAT4 STK33 STK40 STMND1 STOM STOML3 STOX1 STPG1 STX11 STX2 SYNE1 SYT11 SYT5 SYTL3 TAGAP TAGLN3 TAMALIN TAP1 TARP TCTN1 TCTN2 TDRD1 TEKT1 TEKT2 TEKT4 TENM4 TEX26 TEX9 TFCP2L1 TFF3 TGFBI TGM2 TGM3 THEMIS2 TIMP1 TIMP2 TIMP4 TIPE1 TLDC2 TLE4 TLR2 TLR4 TLR8 TMEM107 TMEM154 TMEM170B TMEM190 TMEM231 TMEM232 TMEM67 TMPRSS3 TNC TNF TNFAIP3 TNFAIP6 TNFRSF10C TNFRSF1B TNFSF13B TNIP3 TNS4 TOGARAM1 TOGARAM2 TP63 TP73 TPPP3 TPSAB1 TPSB2 TREM1 TREML2 TRIB1 TRIM37 TRPV2 TSNAXIP1 TSPAN19 TSPAN2 TSPAN6 TTC16 TTC21A TTC29 TTLL10 TUBA1A TUBA4B TUBB4A TUBB4B TUSC3 TXNRD1 TYMP TYROBP UBD UBXN10 UBXN11 UFC1 UGDH UGT2B28 UNC119B USP51 VCAN VIM VNN2 VWA3A VWA3B VWA7 WARS1 WAS WDFY4 WDR19 WDR35 WDR38 WDR54 WFDC6 WIPF1 WNT10A WRAP53 XYLT1 ZBBX ZC2HC1A ZC3H12A ZEB2 ZMYND10 ZNF229 ZNF267 ZNF440 ZNF474 ZNF585B ZNF703

Column: pone.0178096.s001.xlsx-AT0_-_AT2-symbol
Genes (157): A2M A2ML1 ABCA1 ACAD8 ACP5 AKR1B10 AMY2B APOE APOL1 APOL2 BST2 C1QA C3 C4A C4B C4B_2 CCL18 CD14 CD163 CD177 CD68 CD74 CDC42EP1 CFB CHST2 CMPK2 COXFA4L3 CXCL6 CXCL9 CYBB CYP26A1 CYP2A13 CYP2A6 CYP2A7 DCUN1D1 DDX60 DEFB109B DEFB4A DEFB4B DOC2B DOK3 DST DUOXA1 DUOXA2 EHD1 EIF2AK2 EPSTI1 FUT3 FUT5 FUT6 GABBR1 GBP1 GBP2 GBP4 GBP5 GK GK3 GLRX GNLY GOLGA8B GRHL3 HAPLN3 HLA-DMA HLA-DMB HLA-DPA1 HLA-DQA1 HLA-DRA HLA-DRB1 HLA-DRB5 HMGB3 ICAM1 IDO1 IFI27 IFI30 IFI44 IFI44L IFI6 IFIT1 IFIT2 IFIT3 IFIT5 IFITM1 IFITM2 IFITM3 IK IL1RN IL7R ISG15 JAK2 KLK10 KLK13 KLK6 KRT17 LAMP3 LOXL4 LY6D MARCKS MMP9 MSR1 MTNR1A MUC13 MX2 MYO1G NCOA7 OAS1 OAS2 OAS3 OASL PARP9 PAX5 PDZK1IP1 PLA2G7 POU2AF1 PRF1 PRSS22 RERG RNASE1 RPL21 RPS17 RPS27 RSAD2 RSPO1 SAA1 SAA2 SAA2-SAA4 SAMD9L SASH3 SCGB3A1 SDS SECTM1 SERPINB11 SERPING1 SLC26A4 SLC4A4 SLFN5 SOCS2 SP110 SP6 SPARCL1 SPRR2A SPRR2B SPRR2D SPRR2E SPRR2F STAT1 STOM TAP1 TGM2 TIMP2 TMEM171 TNFRSF6B TNIP3 TRIB2 TYMP WARS1 ZC3H12A ZNF585B
